Paper: PMC12279072
Source: Rummagene, which extracts columns of genes from supplementary tables. Genes are given as human symbols even where the study used another organism, and not in the table's order.

Column: iovs-66-9-48.nxml-Table-Regulators
Genes (6): IFNG, TNF, USP18, ETV3, IFNA2, RIGI
